Source: Rummagene, which extracts columns of genes from supplementary tables. Genes are given as human symbols even where the study used another organism, and not in the table's order.

Genes (37): CAPSL, CXCL6, DBT, DNAI1, DNAJC19, FAM3D, FSTL1, GJB3, GPR15LG, KIF20A, KRT14, KRT16, KRT17, KRT5, LCE3D, PDS5B, PPBP, S100A7, SAA2, SAA2-SAA4, SAA4, SACK1B, SBSN, SCTR, SERPINB4, SFTPA1, SFTPA2, SFTPB, SFTPC, SHOC1, SPRR2B, SPRR2F, SPRR2G, STYK1, TFF1, TGM3, UBE4B
Column: cbm-17-444.nxml--Gene_name
Caption: **Table 2**  RNA-Seq analysis: Significant overexpression in LS compared to SS samples and CS compared to LSSCTRSFTPA1SFTPA2SFTPBSFTPCAKR1B10C10orf99C9orf84CAPSLCXCL6DBTDNAI1DNAJC19FAM3DFAM83BFSTL1GJB3KIF20AKRT14KRT16KRT17KRT5LCE3DPDS5BPPBPS100A7SAA2SAA2-SAA4SAA4SBSNSERPINB4SPRR2BSPRR2FSPRR2GSTYK1TFF1TGM3UBE4B

Genes (38): AKR1B10, CAPSL, CXCL6, DBT, DNAI1, DNAJC19, FAM3D, FSTL1, GJB3, GPR15LG, KIF20A, KRT14, KRT16, KRT17, KRT5, LCE3D, PDS5B, PPBP, S100A7, SAA2, SAA2-SAA4, SAA4, SACK1B, SBSN, SCTR, SERPINB4, SFTPA1, SFTPA2, SFTPB, SFTPC, SHOC1, SPRR2B, SPRR2F, SPRR2G, STYK1, TFF1, TGM3, UBE4B
Column: cbm-17-444.nxml--HGNC_symbol

Paper: PMC7309469
